Source: Rummagene, which extracts columns of genes from supplementary tables. Genes are given as human symbols even where the study used another organism, and not in the table's order.

Genes (623): KRT86, LAMA3, COL11A1, POC1A, CLDN1, ATP2A2, RAD51C, PTEN, CFTR, DST, KRT14, PCSK9, TSC1, RUVBL2, ADAP2, OTULIN, XYLT2, PPOX, GUSB, AP1B1, LMX1B, CD3D, SMARCC2, TRIM37, LMBRD1, STAT1, ABCC6, MMACHC, FBN1, TGFB2, ENPP1, ABCC9, CTNNB1, RAD50, FANCI, SEC23A, SLURP1, SHOC2, HR, AKT1, FANCD2, EDAR, MC1R, SPRED1, FANCM, FH, KRT25, NF1, ADA, FERMT1, B4GALT7, ADAM17, SLC30A2, PEX5, TNXB, ATAD5, EBP, INSR, RIPK4, LPIN2, AKT2, PSMB4, FANCG, PARN, FUCA1, F12, PTPN22, ANTXR1, CBL, PSPH, PTCH1, PALB2, CTLA4, APCDD1, GBA1, LDLR, FBLN5, GINS1, TRPS1, LIFR, SMARCAL1, CDK4, IL2RB, COL17A1, SART3, SSH1, AP3D1, HMGCS2, SOX10, WNT10B, RPL21, PHYH, HPS3, VIPAS39, SLC2A10, GLMN, EOGT, UBE2T, CAST, IFT122, WRN, IDI1, KRT81, TGM1, IL6R, POGLUT1, ERCC8, SLX4, KRT4, GORAB, DCLRE1C, KRT26, ABCA1, DSG1, WDR19, COL1A2, PMVK, FANCE, RRAS2, KRT83, NLRP1, PROC, PQBP1, PSMA3, DOCK8, MVD, ZNF276, KITLG, ARSL, XRCC2, GRHL2, SLC17A9, PLCG2, AQP5, GJB4, PAH, PSAT1, SNAP29, XPC, CARMIL2, SUZ12, CCBE1, SLC29A3, DNAJC21, MAP2K1, HARS1, APOB, PLCD1, C1QC, GATA2, KRT10, SLC40A1, BLM, PPP1CB, KRT73, NF2, ARID1B, CYLD, ATP6AP2, NOTCH1, PROS1, COL1A1, MRE11, KLHL7, IGF1R, SKIC2, PEX6, ESCO2, MEFV, IDI2, HYAL1, WNT7A, VEGFA, GALNT3, AP3B1, ST14, SDHB, STAT3, PSORS1C1, ATP6V1E1, MMP2, MSH6, DCAF17, ENG, SMPD1, AHSG, LHB, FOXE1, LRRC8A, PRKD1, CARD11, RSPO1, LDLRAP1, SEC23B, PIGN, GTPBP2, ASXL3, HGSNAT, CLPX, PIK3CA, TEK, SULT2B1, CYP26C1, AGPS, BRF1, PAX3, ALOX12B, TLR9, FANCA, PEX1, PRKAR1A, ASXL1, ALX4, GAN, KRT2, NOTCH3, NTRK1, NRAS, ARHGAP31, LCA5, GNRH1, EDNRB, SREBF1, ADAMTS17, ANTXR2, SPINK5, ACVRL1, GJB2, FCGR2B, AIRE, CYBA, HOXC13, IL17RC, LAMB3, ACTA2, KRT16, GNA11, BTD, GLUL, IL17RA, CAPN12, HPS5, VPS33B, SLC45A2, PSAP, MSH2, BRIP1, IL10, CHI3L1, BMS1, POT1, NHEJ1, PSMB9, GJC2, SUFU, CPOX, GNPAT, BANF1, LRMDA, MTOR, LYST, MBTPS2, RASA1, C1S, KRT72, SERPINB8, KDF1, LDHA, BAP1, EPHB4, PIK3R2, ERCC2, ATP2C1, APC, PNPLA2, IGLL1, LAMC2, MVK, MGP, IL36RN, MDM2, TNFRSF1A, HPS4, CHUK, RBBP8, PLOD3, PIGO, NPC1, MAP2K2, PNPLA6, KRT28, SLC39A13, PSMB8, KRT9, CDSN, MPDU1, PLG, MYO5A, FREM1, FGFR1, EDARADD, NFKB2, DPH1, GTF2E2, ERCC6, RAD51, PEX7, DSC3, EPS8L3, SLC39A4, C1R, NCSTN, DSE, AAAS, CTSC, CYBB, CARD14, KDSR, ERCC4, BRCA1, ABHD5, ABCC11, GNAQ, TMC6, ABCB9, BLOC1S6, PSTPIP1, RNASEH2A, BLNK, RAG1, AGGF1, SMARCB1, SLC27A4, DSG4, EDNRA, TNFAIP3, ITGB4, LTA, CDH1, JAK1, ORAI1, ANOS1, CHKB, SLC24A5, ST3GAL5, EPG5, SMARCA4, C1QA, SUMF1, ELN, GLI3, TFE3, CST6, TFAP2A, SERPINB7, HMBS, KRT6A, TP63, PNPLA1, RBPJ, CERS3, ASL, OSMR, KIT, JUP, FANCF, LIPN, LORICRIN, STK11, OFD1, KRT5, RET, MUTYH, STING1, SGPL1, ABCG8, HERC2, ADAR, RTEL1, HFE, WIPF1, KRT74, SASH1, SMARCAD1, TRAF3IP2, POMP, FOXN1, PTCH2, POFUT1, MLH1, EVC2, ATR, EXPH5, SLC6A19, GREM2, KRT85, SMAD3, ACTA1, GGCX, PEPD, ADAM10, MEN1, SAMHD1, PLEC, FKBP10, RECQL4, STIM1, LSS, KRT71, GSN, CREBBP, DLX3, SAMD9, KL, RSPO4, ABCA12, IFNG, CLCN7, MSX1, ATP6V0A2, SMAD4, RHBDF2, HTRA1, EVC, NFKBIA, TGM5, FCGR2A, TCF4, KREMEN1, TMEM232, RAF1, COL3A1, PKP1, MLPH, GNS, ATM, PYCR1, UTP6, ELOVL4, TALDO1, ZMPSTE24, SOS1, ASPRV1, ALDH3A2, XPA, PADI3, NBAS, AGA, NLRP3, LBR, RAI1, FGFR2, NECTIN4, HPS6, MMP1, IRF4, SF3B1, FLCN, DSTYK, TYK2, KRT6B, LIPH, DSC2, LTBP4, ALDH18A1, NSD1, SLCO2A1, KMT2D, TBK1, IL31RA, CARD9, KRT27, JAK3, AP1S1, COX4I2, ODC1, MANBA, GMPPA, EFEMP2, CDKN2A, PTPN11, EGFR, DTNBP1, EIF2AK3, KCTD1, IDUA, TBX1, CDH3, DDB2, IFIH1, ITGA6, BRAF, POR, SKIC3, OCA2, IL6ST, GLB1, RHOA, TMEM165, RBM28, UVSSA, PSENEN, TAOK2, ALOXE3, TGFBR2, LAMC1, GPNMB, VDR, TGFBR1, HLCS, KRAS, COG6, IRF6, FLG, EZH2, UROS, CLEC7A, FECH, FZD6, NCF2, UROD, KRT13, ANAPC1, PTPRC, PCGF2, POLA1, MBTPS1, TMC8, WDR35, POLR3A, KANK2, SPINT2, AEBP1, LMNA, RIN2, SMO, KRT6C, DSP, TSPEAR, SCN9A, IL7, CTC1, PDGFRB, MAD2L2, FOXD3, PHGDH, MITF, ATIC, FDPS, HMGCR, COL7A1, AAGAB, ECM1, ERCC3, PMS2, PIGL, COL5A1, HPS1, USB1, PIK3R1, XYLT1, TINF2, ZNF341, NECTIN1, PAX6, UBR1, FIG4, KRT7, RIT1, C1QB, KRT1, NEK9, NAGA, MED25, BRCA2, HPGD, CD151, TRPV3, APOC2, KANSL1, ITPR2, FANCL, NIPAL4, ALAS1, IFT43, STAT5B, STS, LEMD3, NCF4, SLC24A4, EGF, IL7R, SLC25A24, TARS1, DOCK6, GNAS, ITGA3, ABCB6, TBX3, CYP4F22, FGFR3, PIGA, TRPM4, ZPR1, TSC2, ATP6V1B2, POMC, COL5A2, SOX18, AP1S3, TYRP1, LRP1, TREX1, AKT3, USP8, FLG2, CIB1, SMARCA2, ADAMTS2, PLOD1, SHARPIN, RNASEH2B, ZNF592
Column: mmc2.xlsx-standard-Gene_refGene; mmc2.xlsx-standard-GENE

Genes (622): IL7R, LIPH, GLB1, OCA2, TSPEAR, DSG4, SLC39A4, AKT3, SPRED1, ADAM10, ALX4, SERPINB8, DCLRE1C, MSX1, TNFRSF1A, BAP1, GMPPA, ABCC6, CCBE1, KRT86, ATP6V1E1, SMARCA2, CST6, PSENEN, STING1, ALOXE3, HR, EPS8L3, HLCS, FGFR1, KRT81, ITGB4, EFEMP2, SLC25A24, KRT6A, TINF2, DSG1, BRIP1, PIK3R1, STK11, BLM, NCSTN, GNAQ, EPHB4, AGA, PRKAR1A, KRT26, PNPLA2, TFAP2A, AP3B1, PQBP1, PIK3CA, CLPX, IRF2BP2, HPS6, FOXE1, WDR35, MVK, LIFR, RBBP8, IL17RC, FH, ESCO2, SHOC2, IL7, PTPN22, ERCC2, KIT, CAPN12, TNFAIP3, LCA5, SLC45A2, ALOX12B, EDARADD, PSMA3, KCTD1, GGCX, MRE11, PSAP, SKIC3, TALDO1, TAOK2, CD151, FERMT1, SLC2A10, LYST, GUSB, PDGFRB, AEBP1, DPH1, RSPO1, ERCC4, KRT72, PSMB8, TP63, AP3D1, TSC2, PSTPIP1, C1S, JAK3, AIRE, SLC30A2, PAX3, DCAF17, ASXL3, F12, DOCK6, FLG2, OFD1, RHBDF2, HARS1, MBTPS2, TFE3, HPGD, STIM1, NOTCH3, SUFU, AAAS, FIG4, GALNT3, ELOVL4, ATP6V0A2, PADI3, LEMD3, FCGR2A, SERPINB7, KRT14, FOXN1, NSD1, FBN1, GLI3, KDSR, DTNBP1, B4GALT7, EDAR, PCSK9, CDKN2A, FANCA, KRT25, DNAJC21, RTEL1, CFTR, CERS3, ST3GAL5, SMARCAD1, TMEM165, CAST, CDH1, ODC1, PLG, TGFBR2, FANCL, NIPAL4, KRT5, VEGFA, FCGR2B, PAX6, BLNK, XPA, PTCH2, DOCK8, CHKB, KRT1, KRT13, PSPH, FANCM, PEX6, EVC, SHARPIN, LDLRAP1, TREX1, RASA1, ALDH3A2, SEC23A, FLG, MEN1, FGFR2, ITGA3, PHGDH, BRF1, TSC1, EOGT, WDR19, SMAD3, GAN, FANCG, SASH1, TLR9, VIPAS39, GJB4, CTLA4, KREMEN1, SPINK5, IGLL1, COL17A1, CREBBP, UBE2T, ITPR2, LORICRIN, MLH1, ARID1B, LMX1B, SMPD1, KRT6C, FGFR3, PIGA, RAF1, TBX3, TGFBR1, POLR3A, EGFR, ACTA2, LMBRD1, PIGN, WNT10B, IL2RB, SLX4, VPS33B, SUZ12, ADAP2, PCGF2, EPG5, AGGF1, KRT2, LBR, LRMDA, NECTIN1, NAGA, EDNRA, PTPRC, MANBA, ANOS1, IRF4, PNPLA6, MVD, SLC39A13, PTEN, IL6ST, RIT1, OSMR, FLCN, AQP5, PARN, EDNRB, POMC, MSH2, AKT1, ZMPSTE24, IDUA, APOB, HYAL1, STAT5B, NLRP1, GORAB, ADAMTS17, ERCC6, RPL21, APC, CHUK, FANCB, KRT85, TMEM232, XYLT1, PSORS1C1, RET, MDM2, SOX10, ATAD5, COL1A1, RHOA, ATIC, COX4I2, LHB, RECQL4, KRT16, DST, COL5A2, ERCC3, LSS, IFNG, GRHL2, CYBA, POR, IFT43, ABCC11, MSH6, GTPBP2, MLPH, IDI2, LAMC2, AGPS, PRKD1, ERCC8, HTRA1, JAK1, PEX7, RRAS2, PSMB9, HOXC13, NBAS, KRT28, GNAS, ITGA6, KRT6B, RBM28, ALDH18A1, TGM5, SLC17A9, APOC2, RNASEH2B, LDHA, GTF2E2, SMARCA4, PEX5, CDH3, CARD9, NF1, GNRH1, SMO, MEFV, ZNF341, GSN, MITF, TRPM4, SMAD4, IFIH1, ANAPC1, MAD2L2, FANCF, CARMIL2, IL6R, UROD, RAD51C, KLHL7, TYRP1, SART3, ZNF592, EBP, FOXD3, ATM, TEK, POMP, LAMA3, STAT1, NHEJ1, MC1R, TBX1, NLRP3, POLA1, RIPK4, CTC1, PHYH, CYP4F22, HPS4, PLOD3, KANK2, NTRK1, PIGO, SCN9A, EGF, XPC, MAP2K2, COL3A1, IL10, IL36RN, ARSL, TMC8, MAP2K1, COG6, FECH, AP1B1, ELN, HPS1, FDPS, GJC2, DLX3, NFKBIA, KRT7, SLC24A5, KRAS, DSP, PLCG2, RNASEH2A, PKP1, COL1A2, ALAS1, HERC2, BLOC1S6, FUCA1, GATA2, POFUT1, GBA1, ASXL1, SULT2B1, SOX18, SLCO2A1, GNA11, SREBF1, COL5A1, C1QC, NCF2, PSAT1, POGLUT1, ECM1, ARHGAP31, GPNMB, EXPH5, BRAF, SNAP29, PYCR1, BMS1, HFE, IL31RA, ATP6V1B2, ORAI1, HGSNAT, AAGAB, XRCC2, INSR, SF3B1, LRP1, CTNNB1, FANCD2, ABCB9, SSH1, TRPV3, RSPO4, LDLR, RAD51, USB1, GNS, CLCN7, KDF1, SEC23B, FANCE, EVC2, COL11A1, SLC6A19, GREM2, HPS5, SPINT2, GNPAT, SLC40A1, AP1S1, PMVK, CDK4, TNXB, UTP6, SGPL1, XYLT2, CHI3L1, SLC27A4, ABHD5, KRT9, KL, PIK3R2, NF2, SDHB, BRCA2, ABCA12, DSC3, LIPN, NRAS, SUMF1, CDSN, ADA, C1R, EZH2, IRF6, DDB2, KRT73, PLCD1, STAT3, ATR, PTCH1, LAMB3, ZPR1, RBPJ, AP1S3, TARS1, NEK9, UBR1, CLEC7A, FREM1, WRN, NPC1, ASL, BTD, RAD50, IL17RA, ABCA1, GLMN, MMP1, PEPD, KANSL1, ABCC9, CLDN1, MMP2, CARD11, RIN2, ENPP1, UVSSA, FANCI, STS, C1QA, MPDU1, PNPLA1, MBTPS1, NOTCH1, UROS, POC1A, SKIC2, EIF2AK3, HMBS, WNT7A, TYK2, HMGCS2, FKBP10, SAMHD1, APCDD1, PIGL, TRIM37, GJB2, KRT4, PSMB4, GLUL, FBLN5, VDR, SLC29A3, CPOX, ADAMTS2, KRT71, AHSG, KRT27, RAI1, GINS1, LRRC8A, LTA, FZD6, ACVRL1, PROS1, KRT74, RUVBL2, ACTA1, AKT2, SMARCC2, KRT10, TGFB2, SOS1, NECTIN4, IDI1, ATP2C1, MUTYH, CYBB, LMNA, PMS2, TMC6, MYO5A, SAMD9, RAG1, MTOR, TGM1, NCF4, KRT83, CTSC, C1QB, POT1, KMT2D, SLC24A4, ATP6AP2, TCF4, PLEC, COL7A1, CBL, HMGCR, PEX1, MMACHC, LPIN2, PPOX, ST14, IFT122, SMARCB1, ADAR, TBK1, TRPS1, SMARCAL1, CYLD, ABCB6, MED25, JUP, IGF1R, PROC, ASPRV1, ANTXR1, DSC2, OTULIN, PALB2, PTPN11, CD3D, DSTYK, PPP1CB, HPS3, BANF1, MGP, CIB1, SLURP1, USP8, ABCG8, CYP26C1, TRAF3IP2, PAH, WIPF1, LAMC1, ZNF276, PLOD1, LTBP4, CARD14, DSE, ENG, NFKB2, ADAM17, ANTXR2
Column: mmc3.xlsx-standard-Gene_refGene; mmc3.xlsx-standard-GENE

Genes (610): NLRP3, NFKB2, CLCN7, ZPR1, NCSTN, PLOD3, C1QA, SUFU, TINF2, RIPK4, NECTIN1, KRT81, MVK, IL7R, MAD2L2, LORICRIN, SMARCA2, SPINK5, EPS8L3, GMPPA, TSPEAR, RHBDF2, NF1, KRT73, COG6, KRT74, TNFAIP3, TFE3, TRPS1, STS, LDLR, SLX4, SF3B1, KDF1, SMAD4, CDH1, JAK1, ADAM17, TALDO1, POMP, MMP1, SOX18, ERCC2, POR, EXPH5, SMPD1, CYP4F22, FANCG, FOXN1, IL36RN, LPIN2, BAP1, CHKB, DSP, TGM5, ITGB4, VDR, FOXD3, RAI1, PIGL, LRP1, NCF4, AEBP1, RIN2, SLC24A5, PEX7, KRT9, GNAQ, SKIC3, XYLT2, AAGAB, NTRK1, TYRP1, KRT10, ATP2C1, SMARCC2, FBN1, HPS6, ITGA6, USP8, GINS1, RNASEH2A, ASXL3, SSH1, KANSL1, HARS1, LCA5, SLC27A4, DSTYK, NAGA, HYAL1, IRF4, PCGF2, ZNF341, FH, AKT3, PRKD1, C1QC, MED25, HLCS, FKBP10, CLPX, MEN1, SLC39A4, CREBBP, TRPM4, COL1A2, WIPF1, WNT10B, KRT16, SLC29A3, MEFV, TBX3, PLEC, VIPAS39, TMC6, PSMB8, FGFR1, GLB1, ADAM10, BTD, KRAS, SLC2A10, IL17RC, RNASEH2B, ERCC8, IGLL1, FOXE1, GPNMB, XPC, MLH1, KDSR, USB1, SLC24A4, CFTR, OCA2, KRT6A, GLI3, FECH, PQBP1, IFT43, GTPBP2, PEX1, SOX10, CPOX, NSD1, ABCC6, GSN, GGCX, COL5A2, PNPLA2, NF2, SULT2B1, SOS1, CTSC, KRT85, RBM28, DNAJC21, BLOC1S6, HPS1, CARD9, IFT122, PCSK9, PMS2, NEK9, GNRH1, NECTIN4, ALOXE3, CIB1, FDPS, TMC8, FANCI, AGGF1, LSS, TP63, PHGDH, ABCB9, ECM1, TRAF3IP2, LEMD3, GNA11, PIK3R1, EPHB4, ATIC, ORAI1, CLDN1, GJB4, PSPH, MANBA, GAN, SMARCA4, AGPS, ACTA1, ASL, HPGD, GUSB, PIGO, XRCC2, POC1A, ELN, XYLT1, PTPRC, SUMF1, SGPL1, PYCR1, LIFR, GORAB, SPINT2, GJB2, NOTCH3, AAAS, GNAS, DOCK6, RRAS2, PEPD, COL1A1, FANCF, SMARCB1, STAT5B, SKIC2, LIPH, MSX1, EVC2, FERMT1, VEGFA, AGA, PLG, IL6R, ANTXR2, ALAS1, TMEM165, ACTA2, STK11, CCBE1, STAT1, CDH3, MRE11, SCN9A, EIF2AK3, KRT1, STIM1, FANCM, SUZ12, RAF1, PKP1, IDI1, ALDH18A1, CHUK, COL7A1, TBX1, EDAR, EPG5, FREM1, BLNK, POLA1, SLC40A1, HFE, MBTPS2, UROD, RASA1, FCGR2A, OFD1, CARMIL2, RAG1, PDGFRB, PSMB9, IFNG, PSAP, PNPLA6, SHARPIN, ABCC11, ALDH3A2, KRT6C, LDLRAP1, GNS, F12, IDI2, GALNT3, ATAD5, FLG, TRIM37, RIT1, LYST, UBE2T, PIK3CA, B4GALT7, LIPN, KCTD1, ABCB6, SMARCAL1, RHOA, BRCA2, AHSG, CDKN2A, TGM1, CARD11, HERC2, TYK2, LMBRD1, TFAP2A, ADAR, GTF2E2, POLR3A, C1R, EVC, APCDD1, CHI3L1, PTEN, KRT72, ABCA1, SLC30A2, PIGA, PNPLA1, CERS3, FGFR2, ATP6V1E1, PTCH1, ABHD5, NCOR2, CTLA4, MVD, POT1, CD151, MYO5A, SLC17A9, TREX1, RET, ATP6AP2, SLC39A13, ZNF592, PIGN, RAD51, ITGA3, UROS, CD3D, DOCK8, TSC2, HR, TBK1, TEK, ABCG8, SLCO2A1, KRT4, LAMC2, PROC, PROS1, ST3GAL5, TGFBR2, IL7, ELOVL4, SART3, HPS5, ODC1, LDHA, MBTPS1, ZNF276, ARSL, TNXB, DPH1, TRPV3, LMX1B, PAX6, HMGCS2, AIRE, ARID1B, HPS4, NCF2, WDR35, CAST, IL2RB, CYBA, CDK4, CST6, RSPO4, DCAF17, ERCC4, PSMA3, AP3D1, FCGR2B, POFUT1, RTEL1, PALB2, MMP2, MTOR, EDNRB, EDNRA, DCLRE1C, SAMHD1, PAX3, DSG1, POGLUT1, PSMB4, TCF4, CYBB, PSAT1, MAP2K1, FANCD2, PHYH, LRMDA, ANTXR1, PADI3, SLURP1, IRF6, DLX3, IFIH1, TSC1, ANOS1, RAD51C, OTULIN, FANCE, KRT6B, UVSSA, COL3A1, GLUL, ALOX12B, ASXL1, IDUA, NPC1, AP1S1, ACVRL1, LAMA3, IGF1R, KRT27, PLCG2, LHB, CARD14, PEX5, ERCC3, GNPAT, GBA1, DSE, EOGT, DSC2, DSG4, LAMC1, SDHB, DTNBP1, MPDU1, KRT71, UTP6, SREBF1, CLEC7A, KRT26, PARN, XPA, ADAP2, STAT3, KRT25, SMARCAD1, TAOK2, ATP6V0A2, FGFR3, RAD50, SEC23A, SMO, KRT5, NBAS, COL11A1, KREMEN1, MGP, WNT7A, PAH, CYP26C1, IL6ST, WRN, TGFB2, SEC23B, AKT1, ENG, DSC3, PTPN11, KRT28, ATR, COL5A1, AP1B1, APOB, ABCA12, SASH1, BRAF, FLCN, INSR, OSMR, BMS1, NLRP1, LBR, C1S, BRF1, FANCB, DDB2, UBR1, ADAMTS2, EGFR, FUCA1, IL31RA, APC, LTA, GRHL2, SAMD9, BRIP1, KL, FANCA, MAP2K2, ARHGAP31, EFEMP2, FANCL, KIT, TGFBR1, ENPP1, WDR19, MDM2, ITPR2, KRT86, IL17RA, SLC25A24, MMACHC, ALX4, ADA, PPP1CB, BLM, PSORS1C1, CYLD, ADAMTS17, HGSNAT, BANF1, PLCD1, IRF2BP2, CTNNB1, HMGCR, MSH2, CDSN, COX4I2, GJC2, TMEM232, ST14, ATP6V1B2, CAPN12, AP3B1, FIG4, ATM, PEX6, RSPO1, MLPH, CTC1, PLOD1, ESCO2, FZD6, NOTCH1, SPRED1, KRT14, FLG2, LTBP4, FBLN5, ABCC9, SNAP29, RBBP8, PTCH2, RECQL4, AQP5, AKT2, HPS3, TARS1, COL17A1, JUP, STING1, GATA2, EGF, PSTPIP1, LAMB3, ANAPC1, RBPJ, SLC45A2, HTRA1, GLMN, KANK2, KRT2, ERCC6, TNFRSF1A, LMNA, KLHL7, KRT7, POMC, SHOC2, HMBS, CBL, EDARADD, ZMPSTE24, SERPINB7, NIPAL4, PRKAR1A, SMAD3, GREM2, PPOX, HOXC13, IL10, LRRC8A, MSH6, NFKBIA, EZH2, PTPN22, RPL21, NRAS, DST, MITF, KRT13, KRT83, SERPINB8, SLC6A19, KMT2D, C1QB, JAK3
Column: mmc3.xlsx-standard-Gene_ensGene

Genes (546): ABCC6, CYP4F22, CYLD, SLC6A19, ATP6V0A2, PKP1, RSPO1, SPINK5, MEFV, ECM1, GNA11, SNRPE, ELOVL1, SMAD3, XPC, NEU1, EXPH5, GATA2, MSH6, IFT122, PHGDH, IL36RN, MANBA, NPC2, LPAR6, TNFRSF1A, GJB6, CYBB, SOS1, RBPJ, ALOX12B, FGFR2, MED25, BLOC1S6, DOCK6, AAGAB, EDNRA, C1QB, TYR, AAAS, PAH, NEK9, RECQL4, B3GALT6, JUP, BMS1, FANCM, ABCB6, CASP14, ERCC6, AKT3, ASL, SHARPIN, TMC8, PIK3R2, CDKN2A, AQP5, LDLRAP1, PIGV, EDN3, GSN, PALB2, KRT9, FDPS, APC, LIPH, GJB3, FBLN5, USB1, SNAI2, SAMD9, EDARADD, CDSN, PMS2, PTPN11, SART3, XYLT2, AKT2, PORCN, MYO5A, WIPF1, TYRP1, UBE2A, RAB27A, GLB1, DTNBP1, FAM111B, CD79B, NECTIN1, POLH, VPS33B, ALDH3A2, DDB2, WRN, PPOX, GNAS, NCSTN, SDHB, PLCG2, AIRE, UROD, HCCS, LCA5, COX4I2, PDGFRB, POC1A, ITGA6, CARD14, ABCG8, KRT86, PTCH1, ABCA12, WNT7A, ARHGAP31, SLC2A10, FANCB, ATP2C1, LRMDA, NF1, NAGA, CDK4, TWIST2, FANCA, TGFB2, CARD9, CCBE1, IFIH1, RTEL1, POMC, COL5A1, IL17F, DSG1, PSAT1, NFKB2, SMO, IL17RA, PTPRC, NECTIN4, ALAS2, LYST, ALX4, OFD1, ANTXR2, LRRC8A, BCS1L, LMBRD1, CTC1, TNFAIP3, SULT2B1, KRT74, SMARCB1, STIM1, ERCC3, SLC27A4, FITM2, NOTCH1, ELOVL4, TCF4, ERCC8, TBC1D24, CFTR, ATP7A, PIGA, MBTPS1, FGFR3, TMEM165, MSH2, ALOXE3, UVSSA, PSENEN, CAST, ZNF341, ASXL3, HPS5, BRCA2, ATP2A2, STAT1, TNXB, DSC3, HPGD, PNPLA1, FANCG, ADA, HTRA1, SGPL1, KRT25, SF3B1, CD3D, POMP, KRT2, AP1S1, TRIM32, RNF113A, RNASEH2A, HYAL1, SMARCAD1, BTD, AGA, SMARCA2, ALDH18A1, TRPV3, VDR, ENPP1, ELN, PLCD1, TERT, TREX1, DSE, KRT6A, CHUK, EDAR, PYCR1, CYSLTR2, SUMF1, RET, PSAP, WNT10A, EFEMP2, C1QA, BRIP1, NFKBIA, FANCC, LAMC1, FANCL, NHEJ1, SDHD, HOXC13, SCN9A, PTEN, ZNF592, JAK3, HRAS, RSPO4, WAS, RAF1, AP3B1, RBBP8, ADAM10, GJC2, SDR9C7, KRT17, NPC1, COL3A1, PSPH, C1QC, RHBDF2, SOX18, TFAP2A, CSTA, RNASEH2C, B4GALT7, MLPH, HPS6, FREM1, F12, KANK2, PEX1, RBP4, KRT16, LIPN, IL2RG, GJB2, TGFBR2, PMVK, NLRP1, SRD5A3, ENG, MMP2, PSTPIP1, ST14, ARID1A, IRF6, NSDHL, ADAM17, TMC6, IDUA, SERPINB7, PIGN, NAA10, ACVRL1, HLCS, LDHA, LPIN2, ITGB4, TLR9, ADAMTS2, IRF4, FKBP14, PIK3R1, FOXN1, GJB4, SUFU, MRE11, EGF, COL17A1, LMNA, CLDN1, SOX10, ARID1B, HPS4, KRT4, TYK2, FZD6, CTNNB1, COL1A2, COL7A1, VEGFA, LAMA3, ABCC9, SPINT2, CDH3, ATR, GLI3, MGP, BLOC1S3, SLC29A3, STK11, GATA1, SMPD1, MC1R, ITGA3, IL6ST, SASH1, GLMN, CERS3, ABCC11, SAMHD1, EDA, KRIT1, GNPTG, TRIM37, FOXP3, RNASEH2B, TMEM232, PNPLA2, ERCC5, GNAQ, TGM1, MPLKIP, FANCF, KRT5, EOGT, HPS3, ABHD5, PRKAR1A, BLM, GPR143, KRT6C, SKIC2, BRAF, STAT5B, FANCI, ATM, AGPS, TP63, COG6, CD79A, LYZ, GBA1, MMACHC, FBN1, PAX3, KRT83, DLX3, GAN, MAP2K1, SLC24A5, KRT13, POFUT1, COL5A2, GRHL2, TBK1, PIK3CA, STAT3, IL31RA, BTK, CHKB, UBR1, EBP, MAP2K2, PLEC, MSX1, NHP2, CBS, ERCC2, GALNT3, PEX7, EIF1AX, SLC45A2, SERPINB8, KL, PSEN1, FOXC2, NOP10, PSMB8, KLHL24, CHST8, NLRP3, ERCC4, FERMT1, CHI3L1, FLG, GNPAT, GORAB, HPS1, LAMC2, FUCA1, KRT6B, POLA1, DSG4, PQBP1, MVK, TEK, TRPS1, GTF2E2, POGLUT1, MVD, SKIC3, DOLK, WDR19, NSD1, CHST14, OSMR, CXCR1, FECH, AKT1, IFT43, GTF2H5, DSP, KANSL1, CBL, FH, TSC2, ARSL, COL1A1, ZMPSTE24, IL7R, RIT1, CTSC, SLX4, DOCK8, XPA, SPRED1, TGFBR1, MBTPS2, HR, CXCR4, MLH1, IKBKG, FANCD2, IL10, SNAP29, NBAS, CARD11, OCA2, LAMB3, PIGO, BAP1, ATIC, GGCX, SLCO2A1, DLL4, RPL21, IL1RN, RIPK4, PPP1R13L, TAT, DCLRE1C, NRAS, SMARCA4, KRT14, LEMD3, GJA1, KIT, RAG2, NTRK1, WDR35, KRT81, SLURP1, ASXL1, STS, DST, WRAP53, KITLG, GLA, KRT71, PTCH2, SHOC2, MUTYH, EDNRB, KRT1, KRT10, STING1, ADAR, PEPD, XYLT1, DCAF17, RAG1, CPOX, IGLL1, RBM28, FLCN, EVC, KRT85, LMX1B, PHYH, SSH1, TAOK2, OCRL, PLOD1, TGM5, APCDD1, EVC2, BANF1, TALDO1, EIF2AK3, ADAMTS17, EPS8L3, COX7B, CAPN12, SLC39A13, TRAF3IP2, CD151, NIPAL4, INSR, ACTA2, ACTA1, MPDU1, HMGCR, SLC39A4, MITF, NF2, NOTCH3, TINF2, BLNK, KRAS, ZNF750, UROS, PLG, RIN2, NOD2, TSC1, DKC1, SMARCAL1, FOXE1, DSC2
Column: mmc4.xls-Sheet3-Genes

Paper: PMC11462185
